Paper: PMC2920032
Source: Rummagene, which extracts columns of genes from supplementary tables. Genes are given as human symbols even where the study used another organism, and not in the table's order.

Column: pr100527g.nxml--gene_ID
Caption: Top Ranked Proteins with Differential Spectral Counts between HNSCC and Normal Tonsil EpitheliumFABP5COL12A1WARSKRT1KRT17LTFEPPK1MPOARFGAP3NESFTLSPRR3CAPNS1CR1USP47EPS8L1CRIP2GBP6
Genes (18): ARFGAP3, CAPNS1, COL12A1, CR1, CRIP2, EPPK1, EPS8L1, FABP5, FTL, GBP6, KRT1, KRT17, LTF, MPO, NES, SPRR3, USP47, WARS1
